Paper: PMC12651105
Source: Rummagene, which extracts columns of genes from supplementary tables. Genes are given as human symbols even where the study used another organism, and not in the table's order.

Column: foods-14-03908.nxml-Table_3-Cultivars; foods-14-03908.nxml-Table_1-Cultivars; foods-14-03908.nxml-Table_2-Cultivars
Genes (5): ACKR2, CENPX, DIO2, MAB21L3, UBA7
